Paper: PMC8658842
Gene lists read by software from the paper's tables and supplementary files (Rummagene). Names were converted to human gene symbols, whatever the organism studied; row order is not kept.

Column: molecules-26-07201.nxml--Name
Caption: datasets and the number of pharmacophore features (after removing excess ones) are shown in **Table 1**  Summary of benchmarking datasetsACESCDK2DRD3EGFRFA10GCRPDE5APGH1THRBVGFR2
Genes (6): CDK2, PDE5A, EGFR, NR3C1, DRD3, THRB
